Gene lists read by software from the paper's tables and supplementary files (Rummagene). Names were converted to human gene symbols, whatever the organism studied; row order is not kept.

Genes (5): C2, C3, C4A, C5, C6
Column: mmc1.pdf-0-target; mmc2.xlsx-CBE_T_24h_C-target; mmc2.xlsx-CBE_T_48h_C-target; mmc2.xlsx-CBE_T_72h_C-target; mmc2.xlsx-CBE_NT_72h_C-target; and 1 more

Paper: PMC12702181
